Source: Rummagene, which extracts columns of genes from supplementary tables. Genes are given as human symbols even where the study used another organism, and not in the table's order.

Genes (17): AHR, ARNT, ATF3, E2F1, E2F2, E2F4, EPAS1, HIF1A, KLF12, KLF4, MBD2, MECP2, MYCN, SP2, SP3, TFDP1, ZBTB33
Column: 13293_2025_696_MOESM1_ESM.pdf-2-Unnamed_0

Paper: PMC11877730
